Paper: PMC8904570
Gene lists read by software from the paper's tables and supplementary files (Rummagene). Names were converted to human gene symbols, whatever the organism studied; row order is not kept.

Column: 41598_2022_Article_7562.nxml--mt-gen
Caption: a codeml site-model was used, identifying an additional codon in ND5 (Tables 2 and **3**)  Estimation ΔLRT of M1a/M2a and M7/M8 nested codeml site models (*p < 0.05) to detect genes candidates of positive selectionATP6COX1COX2COX3CYTBND1ND2ND3ND4ND4LND5ND6
Genes (13): MT-CO1, MT-ND4, MT-ATP8, MT-ND6, MT-ND2, MT-ND4L, MT-CYB, MT-ND1, MT-CO2, MT-ND5, MT-ND3, MT-ATP6, MT-CO3

Column: 41598_2022_Article_7562.nxml--Gene
Genes (6): MT-ND2, MT-ND5, MT-ATP6, MT-ND4, MT-ND3, MT-ND1

Column: 41598_2022_Article_7562.nxml--Gen; 41598_2022_7562_MOESM1_ESM.docx-4-; 41598_2022_7562_MOESM1_ESM.docx-5-; 41598_2022_7562_MOESM1_ESM.docx-6-Unnamed_0
Genes (12): MT-ND4L, MT-CO2, MT-ND4, MT-ND5, MT-CYB, MT-ND2, MT-CO3, MT-ATP6, MT-ND6, MT-ND1, MT-ND3, MT-CO1
